Paper: PMC3661191
Gene lists read by software from the paper's tables and supplementary files (Rummagene). Names were converted to human gene symbols, whatever the organism studied; row order is not kept.

Column: v1.xml-TABLE_I-Gene
Genes (7): ARID1A, CDKN2A, GNAS, KMT2C, RNF43, SMAD4, TP53
